Gene lists read by software from the paper's tables and supplementary files (Rummagene). Names were converted to human gene symbols, whatever the organism studied; row order is not kept.

Genes (2020): AATF ABCE1 ABCF1 ABCF2 ABHD12 ABHD17A ABL2 ABRACL ACADVL ACBD6 ACER3 ACIN1 ACLY ACOT7 ACOT9 ACP1 ACTB ACTG1 ACTN1 ACTN4 ACTR2 ACTR3 ADAMTS6 ADCY3 ADISSP ADNP ADRM1 ADSL ADSS2 AFG2A AGO2 AGPS AGTRAP AHCTF1 AHNAK AHSA1 AIDA AIMP1 AIMP2 AK2 AK6 AKAP12 AKR1A1 AKR7A2 AKT1 ALCAM ALG3 ALG5 ALMS1 ALYREF AMD1 AMOTL1 ANAPC11 ANAPC15 ANAPC5 ANAPC7 ANGPTL4 ANKLE2 ANKRD11 ANLN ANP32A ANP32B ANP32E ANTXR2 AP2M1 AP2S1 AP3D1 AP3S1 APEX1 APPL1 AQR ARF1 ARF6 ARGLU1 ARHGAP11B ARHGAP21 ARHGAP22 ARHGDIA ARHGEF10 ARID1A ARID2 ARIH2 ARL2 ARL2BP ARL3 ARL5A ARL6IP1 ARL6IP4 ARPC1A ARPC2 ARPC4 ARPC5 ARPC5L ARPP19 ASAP2 ASL ASPM ASXL1 ASXL2 ATAD2 ATAD3A ATE1 ATF4 ATF7IP ATG101 ATG3 ATG5 ATIC ATP1A1 ATP1B3 ATP2B1 ATP2B4 ATP5F1B ATP5F1C ATP5F1D ATP5MC1 ATP5MC2 ATP5MC3 ATP5PB ATP6V0B ATP8B1 ATRAID AUP1 AURKA AURKAIP1 AVEN AXL B3GALNT2 BABAM1 BACC1 BANF1 BASP1 BAZ1A BAZ1B BCAP29 BCAR3 BCAS2 BCCIP BCL7C BCLAF1 BDP1 BFAR BIN3 BIRC5 BLOC1S1 BMPER BMS1 BOLA3 BOP1 BRD2 BRD4 BRD7 BRD9 BRI3 BRIP1 BRIX1 BTF3 BTF3L4 BTG1 BTG3 BUB3 BUD23 BUD31 BZW1 BZW2 C11orf24 C11orf58 C12orf75 C19orf53 C1QBP C9orf78 CABIN1 CACYBP CALM1 CALM2 CALM3 CALR CALU CAMK2N1 CAND1 CANX CAP1 CAPN2 CAPRIN1 CAPZA1 CAPZA2 CAPZB CARS2 CAV1 CAV2 CAVIN1 CAVIN3 CBFB CBL CBR1 CBX1 CBX3 CBX5 CCAR1 CCDC12 CCDC124 CCDC137 CCDC138 CCDC14 CCDC167 CCDC18 CCDC47 CCDC50 CCDC59 CCDC6 CCDC80 CCM2 CCN1 CCN2 CCNA2 CCNB1 CCNB2 CCNI CCNL1 CCNY CCT2 CCT3 CCT4 CCT5 CCT6A CCT7 CCT8 CD151 CD164 CD2BP2 CD320 CD44 CD59 CD99 CDC123 CDC20 CDC26 CDC27 CDC37 CDC42 CDC5L CDCA2 CDCA8 CDH2 CDH4 CDH6 CDK1 CDK16 CDK2AP1 CDK2AP2 CDK4 CDK5RAP2 CDK6 CDKAL1 CDKN3 CDR2 CDV3 CDYL CEBPZ CELF1 CENPE CENPF CENPK CENPN CENPP CENPV CENPW CENPX CEP112 CEP128 CEP164 CEP170 CEP192 CEP55 CEP83 CFAP298 CFDP1 CFL1 CFL2 CHAF1A CHCHD1 CHCHD2 CHCHD3 CHD1 CHD4 CHID1 CHLSN CHST2 CHSY1 CIAO1 CIAO2B CIB1 CINP CIRBP CISD1 CISD2 CISD3 CIT CKAP2 CKAP4 CKAP5 CKLF CKS1B CKS2 CLASP2 CLEC2B CLIC1 CLIC4 CLIP1 CLMB CLNS1A CLOCK CLPP CLPTM1L CLSPN CLSTN1 CLTA CLTB CMC2 CMPK1 CMSS1 CNBP CNIH1 CNIH4 CNN2 CNN3 CNOT1 CNOT2 CNOT7 CNTLN COA1 COA3 COA4 COA6 COA8 COL1A1 COL4A1 COL4A2 COL6A1 COL6A2 COLGALT1 COMMD10 COMMD4 COPRS COPS3 COPS5 COPS8 COPS9 COPZ1 CORO1C COX17 COX20 COX5A COX6A1 COX8A CPSF6 CREB1 CREB3L2 CRELD2 CRK CRTAP CS CSDE1 CSE1L CSGALNACT2 CSNK1A1 CSNK1D CSNK1E CSNK2A1 CSNK2B CSRP1 CTBP2 CTCF CTDNEP1 CTDSPL CTDSPL2 CTHRC1 CTNNAL1 CTPS1 CTSC CTSL CUL1 CUL3 CUL4A CWC15 CWC27 CYC1 CYCS DAD1 DAP DARS1 DAZAP1 DBF4 DBNL DCAF13 DCAF7 DCLK2 DCTN2 DCTN3 DCTPP1 DCUN1D5 DCXR DDAH1 DDX1 DDX17 DDX18 DDX21 DDX24 DDX27 DDX39A DDX39B DDX3X DDX42 DDX46 DDX5 DDX50 DDX6 DEGS1 DEK DENR DEPDC1 DERL1 DERL2 DFFA DGKI DGUOK DHFR DHX15 DHX29 DHX36 DHX9 DIAPH1 DIAPH3 DICER1 DIDO1 DIP2A DKC1 DKK1 DLC1 DLGAP4 DLGAP5 DNAJA1 DNAJA2 DNAJB11 DNAJC11 DNAJC15 DNAJC19 DNAJC2 DNAJC21 DNAJC7 DNAJC8 DNAJC9 DNM1L DNM2 DNMBP DNMT1 DNTTIP2 DOCK10 DPY30 DPYSL3 DRAP1 DRG1 DTD1 DTYMK DUT DYNC1LI1 DYNLL1 DYNLT1 DYRK1A E2F3 E2F7 EBNA1BP2 ECPAS EDF1 EEF1AKMT2 EEF1B2 EEF1D EEF1E1 EEF2 EEFSEC EFHD2 EFTUD2 EGFR EHMT1 EI24 EIF1 EIF1AX EIF2A EIF2B3 EIF2S1 EIF2S2 EIF3A EIF3B EIF3D EIF3G EIF3I EIF3J EIF3L EIF3M EIF4A1 EIF4A3 EIF4E EIF4E2 EIF4EBP1 EIF4G1 EIF4G2 EIF4H EIF5 EIF5A EIF5B EIF6 ELAVL1 ELK3 ELOC ELOVL1 ELOVL6 ELP4 ELP5 EMC4 EMC6 EMC8 EMD EMG1 EMP3 ENDOG ENO1 ENOX2 ENY2 EP400 EPB41L2 EPN1 EPRS1 ERCC1 ERGIC2 ERH ERI3 ERO1A ERRFI1 ESD ESF1 ETF1 ETS1 EVL EWSR1 EXOSC3 EXOSC7 EXOSC8 EXOSC9 EZR F3 FAAP20 FABP5 FAF1 FAF2 FAM120A FAM133B FAM168B FAM174C FAM50A FANCA FANCC FAR1 FARP2 FARS2 FARSB FAU FBL FBXL5 FDX1 FEN1 FERMT2 FEZ2 FGFR1 FIBP FIGN FIP1L1 FKBP4 FLNA FLNB FLOT1 FMNL2 FN1 FNBP4 FNIP2 FOSL1 FOXJ3 FOXK1 FOXK2 FOXP1 FRMD4A FSCN1 FSD1L FST FSTL3 FUBP1 FUBP3 FUCA2 FUS FXR1 FXYD5 G2E3 G3BP1 GABBR2 GABPB1 GADD45A GADD45B GADD45GIP1 GALNT10 GANAB GAPDH GAR1 GART GATAD2A GCN1 GCSH GDI2 GET3 GFPT2 GFUS GGCT GGH GGNBP2 GIGYF2 GINM1 GINS2 GLI3 GLIPR1 GLMN GLO1 GLRX2 GLRX3 GLRX5 GMNN GMPPB GMPS GNA12 GNAI3 GNAS GNB1 GNB2 GNB4 GNG5 GNL3 GNPNAT1 GOLIM4 GOLM1 GOLPH3 GOLT1B GORASP2 GOSR1 GOT2 GPAA1 GPATCH4 GPBP1 GPN3 GPS1 GPX4 GPX8 GREM1 GRPEL1 GRSF1 GSPT1 GSTCD GSTO1 GSTP1 GTF2A2 GTF2E2 GTF2F2 GTF3A GTPBP4 GTSE1 GUK1 H1-10 H2AX H2AZ1 H2AZ2 H3-3A H3-3B H4C3 HACD3 HARS1 HAS2 HAT1 HAX1 HBS1L HDAC2 HDDC2 HDGF HDGFL3 HEATR1 HECTD1 HELLS HGF HIKESHI HINT1 HIVEP1 HK1 HMGA1 HMGA2 HMGB1 HMGB2 HMGB3 HMGN1 HMGN2 HMGXB4 HMMR HNRNPA0 HNRNPA1 HNRNPA2B1 HNRNPA3 HNRNPAB HNRNPC HNRNPD HNRNPDL HNRNPF HNRNPH1 HNRNPH3 HNRNPK HNRNPM HNRNPR HNRNPU HNRNPUL1 HOMER3 HP1BP3 HPRT1 HRAS HRH1 HS3ST3A1 HSBP1 HSD17B10 HSF1 HSP90AA1 HSP90AB1 HSP90B1 HSPA8 HSPA9 HSPD1 HSPE1 HSPH1 HYI IARS1 ID3 IDH2 IER2 IER3 IER3IP1 IFRD2 IFT25 IK IKBIP ILF2 ILF3 ILK ILKAP IMMT IMP3 IMP4 IMPDH1 IMPDH2 INHBA INO80D INSYN2B IP6K1 IPO5 IPO7 IPO9 IQCB1 IQCJ-SCHIP1 IQGAP1 IRS2 ISCA1 ISOC2 ITGA2 ITGA5 ITGAE ITGB1BP1 ITGB3BP ITGB5 ITPA IWS1 JAGN1 JPT1 JTB JUN JUNB KANK2 KARS1 KAT6A KATNAL1 KATNBL1 KCMF1 KCNMA1 KCNQ5 KCTD16 KDELR2 KGD4 KHDC4 KHDRBS1 KHSRP KIAA1328 KIF11 KIF18B KIF20B KIF23 KIF2A KIF2C KIF4A KIF5B KLF6 KLF7 KMT2A KNL1 KPNA2 KPNA3 KPNA4 KPNA6 KPNB1 KRIT1 KRR1 KRT10 KRTCAP2 KTN1 KXD1 LAMTOR1 LARGE1 LARP1 LARP1B LARP4B LARS1 LCLAT1 LCORL LDHA LDHB LIMS1 LIN52 LIN7A LLPH LMAN2 LMNA LMNB2 LMO4 LOXL2 LRCH1 LRPPRC LRRC59 LRRFIP1 LRRK1 LSM1 LSM10 LSM12 LSM2 LSM3 LSM4 LSM5 LSM6 LSM7 LSM8 LTAP1 LTV1 LUC7L LUC7L2 LUC7L3 LUZP1 LYAR LYPLA1 LYRM4 M6PR MACROH2A1 MAD1L1 MAD2L1 MAGI3 MAGOH MAGOHB MALSU1 MAN2A1 MANF MAP2K1 MAP3K20 MAP3K4 MAP4K4 MAP7D1 MAPK1 MAPK1IP1L MAPK8 MAPRE1 MAST2 MAT2A MAZ MB21D2 MBD2 MBD4 MCL1 MCM3 MCM4 MCM7 MCRIP1 MCTS1 MCUR1 MDFIC MDH1 MDH2 MDM4 MDN1 MEA1 MED10 MED15 MED8 MELK MESD METAP2 METRNL METTL16 METTL26 METTL5 METTL9 MFHAS1 MGAT1 MGLL MICAL2 MICAL3 MIF MIS18BP1 MKI67 MLEC MLLT3 MLPH MMADHC MMS22L MOB1A MOB4 MOCS2 MORF4L1 MPHOSPH10 MPHOSPH8 MPHOSPH9 MPLKIP MPP3 MRFAP1 MRPL1 MRPL11 MRPL12 MRPL13 MRPL14 MRPL15 MRPL17 MRPL18 MRPL19 MRPL20 MRPL21 MRPL22 MRPL24 MRPL27 MRPL28 MRPL3 MRPL32 MRPL37 MRPL38 MRPL4 MRPL40 MRPL41 MRPL42 MRPL43 MRPL47 MRPL51 MRPL52 MRPL54 MRPL55 MRPL57 MRPL58 MRPL9 MRPS10 MRPS11 MRPS12 MRPS15 MRPS16 MRPS17 MRPS18B MRPS18C MRPS2 MRPS22 MRPS23 MRPS25 MRPS26 MRPS27 MRPS28 MRPS34 MRPS35 MRPS5 MRPS7 MRTFA MRTO4 MSANTD2 MSANTD3 MSN MSRB3 MT1A MT1X MT2A MTAP MTCH1 MTCH2 MTCL2 MTDH MTF2 MTG1 MTHFD1L MTHFD2 MTLN MTPN MTR MTREX MTX1 MYADM MYC MYDGF MYG1 MYH10 MYH9 MYL12A MYL6 MYL9 MYO10 MYO19 MYO9B MZT1 MZT2A MZT2B NAA10 NAA15 NAA20 NAA25 NAA50 NACA NAE1 NALCN NAP1L1 NAP1L4 NARS1 NASP NAXE NCAPG NCBP2 NCEH1 NCKAP1 NCOR2 NCS1 NDC80 NDUFA10 NDUFA12 NDUFA5 NDUFA6 NDUFA8 NDUFA9 NDUFAB1 NDUFB10 NDUFB6 NDUFB9 NDUFS3 NDUFS4 NDUFS6 NDUFS7 NDUFS8 NDUFV1 NEK7 NELFE NENF NF2 NFIA NFIC NFX1 NGRN NHP2 NIBAN2 NIFK NIN NIP7 NIPA2 NME1 NME2 NMT1 NOC2L NOL10 NOL7 NOLC1 NONO NOP14 NOP16 NOP53 NOP56 NOP58 NOSIP NOTCH2 NPM1 NPM3 NR2F6 NR3C1 NRBP1 NREP NRF1 NSA2 NSD2 NSD3 NSMAF NSRP1 NSUN2 NT5C NT5C3A NT5DC2 NT5E NTMT1 NUCB2 NUCKS1 NUCLEOLIN NUDC NUDCD1 NUDCD3 NUDT1 NUDT21 NUDT5 NUF2 NUFIP2 NUP107 NUP153 NUP160 NUP214 NUP54 NUP58 NUP93 NUP98 NUSAP1 NUTF2 NVL OAZ1 OCIAD1 ODC1 OLA1 ORC2 ORC6 OSBPL3 OSBPL6 OSTC OTUB1 OXSR1 P4HA2 P4HB PA2G4 PABPC1 PABPC4 PABPN1 PACS1 PAFAH1B2 PAICS PAK1IP1 PAM16 PANK2 PAPOLA PARK7 PARN PARP1 PARVB PAWR PAXBP1 PAXX PBDC1 PBK PBRM1 PBX3 PCBP1 PCBP2 PCED1B PCLAF PCM1 PCMT1 PCNA PCNP PDAP1 PDCD10 PDCD11 PDCD2 PDCD5 PDHA1 PDIA4 PDIA5 PDIA6 PDLIM5 PDLIM7 PDS5A PDS5B PDSS2 PDXK PDZD8 PEA15 PEBP1 PELO PFDN1 PFDN2 PFDN4 PFDN6 PFKP PFN1 PGAM1 PGK1 PGM3 PGP PHACTR4 PHAX PHB1 PHB2 PHF14 PHF19 PHF20L1 PHF3 PHF5A PHIP PHLDB1 PHLPP1 PHTF2 PIEZO1 PIGL PIN1 PIP4K2A PITPNA PITPNB PKM PKN1 PKP4 PLAA PLAT PLAUR PLEKHM2 PLGRKT PLIN2 PLK1 PLOD1 PLOD3 PLP2 PMM2 PMPCA PNN PNO1 PNP PNPT1 POGZ POLA1 POLD2 POLDIP2 POLE3 POLE4 POLQ POLR1A POLR1D POLR1G POLR2A POLR2B POLR2E POLR2F POLR2G POLR2H POLR2I POLR2J POLR2K POLR3K POM121 POP5 POP7 POU2F1 PPA1 PPAN PPFIA1 PPIA PPIF PPIG PPIH PPM1G PPP1CA PPP1CC PPP1R12A PPP1R14B PPP1R15A PPP2CA PPP2CB PPP2R1A PPP2R2A PPP2R3A PPP2R5E PPP4C PPP4R1 PPP4R2 PPP4R3A PPP6R3 PRC1 PRDM2 PRDX1 PRDX3 PRDX4 PRELID1 PREP PRIM2 PRKAG1 PRKAR2A PRKCSH PRKDC PRKRIP1 PRMT1 PRORP PRP4K PRPF31 PRPF38B PRPF40A PRPF6 PRPF8 PRR11 PRRC2B PRRC2C PRSS23 PRSS3 PSIP1 PSMA1 PSMA3 PSMA5 PSMA7 PSMB2 PSMB3 PSMB5 PSMB6 PSMB7 PSMC1 PSMC2 PSMC3 PSMC4 PSMC5 PSMC6 PSMD1 PSMD11 PSMD12 PSMD13 PSMD14 PSMD2 PSMD3 PSMD4 PSMD6 PSMD7 PSMD8 PSMD9 PSME3 PSMF1 PSMG1 PSMG2 PSPC1 PTBP1 PTBP3 PTCD3 PTGES3 PTGS1 PTMA PTMS PTP4A2 PTPN1 PTPN12 PTPN2 PTPN9 PTPRA PTPRF PTPRK PTRH2 PTS PTTG1 PTX3 PUF60 PUM2 PUM3 PUS7 PWP1 PXN PYURF QKI QRICH1 QSER1 RAB14 RAB32 RAB34 RAB5C RAB7A RAB8A RABEP1 RABL6 RAC1 RACK1 RAD21 RAD23A RAD23B RAD50 RAD51B RAD54L2 RAF1 RALBP1 RALGPS2 RALY RAN RANBP1 RANBP2 RANBP9 RANGAP1 RAPGEF1 RAPGEF6 RARS1 RASA1 RASA3 RB1 RBBP4 RBBP6 RBBP7 RBL1 RBM17 RBM25 RBM26 RBM27 RBM28 RBM3 RBM39 RBM42 RBM8A RBMX RBPJ RBX1 RCN2 RCN3 RCOR1 RDX RECQL REEP3 REPS1 RER1 REX1BD RFC1 RFWD3 RFX8 RGS20 RHEB RHOA RHOC RIF1 RLF RNASEH1 RNASEH2C RND3 RNF121 RNF126 RNF168 RNF169 RNF216 RNF4 RNH1 RNPS1 ROCK1 ROCK2 RPA3 RPF2 RPL11 RPL13 RPL14 RPL15 RPL17 RPL18 RPL18A RPL22L1 RPL23A RPL24 RPL26 RPL26L1 RPL27 RPL29 RPL35 RPL36 RPL36AL RPL39L RPL4 RPL41 RPL5 RPL6 RPL7L1 RPL8 RPL9 RPLP0 RPLP1 RPN1 RPN2 RPP30 RPS10 RPS13 RPS15 RPS15A RPS16 RPS19BP1 RPS21 RPS23 RPS24 RPS26 RPS27A RPS5 RPS7 RPS8 RPS9 RPSA RRM1 RRM2 RRP1 RRP15 RRP1B RRP36 RRP7A RRS1 RSBN1L RSL1D1 RSL24D1 RSRC1 RSRC2 RSU1 RTCB RTF1 RTN3 RTN4 RTRAF RTTN RUNX1 RUSC2 RUVBL1 RUVBL2 RWDD1 RWDD4 S100A10 SAE1 SAFB SAP18 SAP30BP SAR1B SARNP SBDS SCAF11 SCAF4 SCLT1 SCMH1 SCN9A SDAD1 SDF2L1 SDHB SDHD SEC11A SEC13 SEC22A SEC24B SEC61A1 SEC61G SEC62 SELENOH SELENOK SELENOS SELENOT SEMA3C SEPHS1 SEPTIN7 SERBP1 SERP1 SERPINE1 SET SETD2 SF1 SF3A3 SF3B1 SF3B2 SF3B3 SF3B5 SFPQ SFSWAP SFXN1 SGK1 SGO2 SH2B3 SH3BGRL3 SH3BP4 SH3GL1 SHCBP1 SHMT2 SIGMAR1 SIMC1 SIPA1L3 SIVA1 SKA2 SKIL SLBP SLC16A1 SLC1A5 SLC25A11 SLC25A13 SLC25A24 SLC25A3 SLC25A39 SLC25A5 SLC25A6 SLC30A5 SLC39A7 SLC3A2 SLC52A2 SLC7A1 SLF2 SLIRP SLTM SLX9 SMAD4 SMAD5 SMARCA4 SMARCA5 SMARCB1 SMARCC1 SMARCE1 SMC1A SMC2 SMC3 SMC4 SMC5 SMC6 SMCHD1 SMG1 SMIM12 SMIM15 SMIM7 SMS SMTN SMURF1 SMURF2 SNF8 SNRNP25 SNRNP40 SNRNP70 SNRPA SNRPA1 SNRPB SNRPB2 SNRPC SNRPD1 SNRPD2 SNRPD3 SNRPE SNRPF SNRPG SNTB2 SNU13 SNW1 SNX17 SNX25 SNX3 SNX5 SNX9 SON SORBS3 SP3 SPAG7 SPATS2L SPCS1 SPCS2 SPCS3 SPDL1 SPECC1L SPEN SPHK1 SPIN1 SPIRE1 SPOCD1 SPOCK1 SPTLC2 SRBD1 SREK1 SREK1IP1 SRGAP1 SRM SRP19 SRP72 SRP9 SRPK1 SRPRA SRPRB SRRM1 SRRM2 SRRT SRSF1 SRSF10 SRSF11 SRSF2 SRSF3 SRSF4 SRSF5 SRSF7 SRSF9 SS18 SSBP1 SSBP4 SSNA1 SSR2 SSR3 SSRP1 SSU72 ST3GAL3 STAG1 STAG2 STAU1 STIP1 STK24 STK25 STK4 STMN1 STMP1 STOML2 STRAP STRN STT3B STUB1 SUB1 SUCLG1 SUGT1 SUMO1 SUMO2 SUMO3 SUPT16H SURF4 SUZ12 SYNCRIP SYNJ2 SYPL1 SZRD1 TACC1 TACC3 TAF10 TAF12 TAF15 TAF1D TAF3 TAF9 TAGLN TAGLN2 TARS1 TASOR2 TATDN1 TAX1BP3 TBC1D2 TBCA TBCB TBCD TCEA1 TCERG1 TCF4 TCOF1 TCP1 TDG TDRD3 TECR TENT4A TFAM TFDP1 TFG TFPI2 TFRC TGFB1 TGFB1I1 TGFBI TGOLN2 THADA THOC2 THOC7 THRAP3 THSD4 TIAL1 TIMCC TIMM10 TIMM13 TIMM17A TIMM50 TIMM9 TIMMDC1 TIMP1 TIPRL TJP1 TJP2 TK1 TM2D2 TM4SF1 TMA16 TMA7 TMBIM6 TMCO1 TMED10 TMED2 TMED9 TMEM123 TMEM126A TMEM147 TMEM14B TMEM160 TMEM167A TMEM181 TMEM208 TMEM245 TMEM248 TMEM258 TMEM259 TMEM87A TMOD3 TMPO TMSB10 TMX2 TNFRSF12A TNPO2 TNPO3 TNRC6A TNS1 TOMM20 TOMM22 TOMM40 TOMM5 TOMM6 TOP1 TOP2A TOR1A TPD52L2 TPGS2 TPI1 TPM1 TPM2 TPM3 TPM4 TPR TPRKB TPX2 TRA2B TRAF3 TRAP1 TRAPPC10 TRAPPC3 TRAPPC4 TRIM28 TRIM33 TRIOBP TRIR TRMT10C TRMT112 TRPC4 TRRAP TSLIG3A TSPAN4 TSPAN5 TSR1 TSR3 TTC27 TTL TUBA1B TUBA1C TUBB TUBB4B TUBB6 TUBG1 TUFM TUSC3 TWIST2 TXN2 TXNDC12 TXNDC5 TXNL1 TXNL4A TYMS TYW3 U2SURP UACA UAP1 UBA2 UBA6 UBAP2 UBAP2L UBASH3B UBB UBE2A UBE2C UBE2D2 UBE2D3 UBE2E3 UBE2F UBE2G1 UBE2G2 UBE2I UBE2J1 UBE2J2 UBE2L3 UBE2M UBE2N UBE2O UBE2R2 UBE2S UBE2T UBE2V2 UBE3A UBE3C UBQLN1 UBTF UCHL5 UCK2 UFD1 UFM1 UGDH UGP2 UHRF2 UIMC1 UNC5C UPF2 UPF3A UPP1 UQCC2 UQCC3 UQCRFS1 UQCRH URB1 URI1 USP1 USP10 USP12 USP14 USP16 USP24 USP3 USP7 USPL1 UTP11 UTP20 UTP6 UXT VAPA VASP VAV2 VBP1 VCAN VCL VCP VDAC1 VDAC2 VDAC3 VEGFA VIM VIRMA VKORC1 VKORC1L1 VOPP1 VPS25 VPS29 VPS35 VRK1 VRK2 VTA1 VTI1B WAC WAPL WASF2 WBP11 WBP4 WDFY1 WDR1 WDR18 WDR33 WDR43 WIPF1 WNK1 WNT5B WRN WTAP XBP1 XPO1 XPO4 XPO6 XRCC4 XRCC5 XRCC6 XRN2 YARS1 YBX1 YIF1A YIPF5 YLPM1 YTHDF2 YWHAB YWHAE YWHAG YWHAH YWHAQ YWHAZ YY1 ZBTB7A ZC3H13 ZC3H14 ZC3H15 ZC3H7A ZCCHC17 ZCRB1 ZDHHC12 ZDHHC20 ZFHX3 ZFP36L1 ZFP36L2 ZFP91 ZFX ZMAT2 ZMYND11 ZNF207 ZNF236 ZNF292 ZNF451 ZNF593 ZNF644 ZNF706 ZNF83 ZNHIT6 ZNRD2 ZRANB3 ZWINT ZYX
Column: 41598_2025_19453_MOESM5_ESM.xlsx-Cluster_1_gene_profile-FeatureName

Genes (1911): ABCA1 ABCC1 ABCC3 ABCC4 ABCD3 ABHD17A ABI1 ABI3BP ABLIM3 ABRACL ABTB2 ACACA ACAP2 ACBD3 ACO1 ACSL3 ACSL4 ACTA2 ACTR10 ACTR1A ACTR2 ACVR2A ACYP2 ADAM10 ADAM9 ADAMTS1 ADAMTS12 ADAMTS2 ADAMTS9 ADAR ADARB1 ADCY9 ADD1 ADD3 ADGRG6 ADGRL2 ADGRL3 ADH5 ADI1 ADIPOR2 ADM ADORA2B AEBP2 AFAP1 AFF1 AFF4 AGFG1 AGO3 AGPAT3 AGTPBP1 AHCY AHCYL1 AHCYL2 AHNAK AHR AHRR AK1 AKAP10 AKAP13 AKAP8L AKAP9 AKIRIN1 AKR1B1 ALDH1L2 ALKBH7 ALPK2 ALS2 AMBRA1 AMMECR1 ANAPC16 ANGPT1 ANK3 ANKIB1 ANKRD12 ANKRD13C ANKRD17 ANKRD28 ANKS1A ANO10 ANO4 ANTXR1 ANXA1 ANXA11 ANXA2 ANXA5 ANXA6 ANXA7 AP1G1 AP1S1 AP2A1 AP2A2 AP2B1 AP2M1 AP2S1 AP3B1 AP3S2 APBB2 APC APLP2 APP APPBP2 APRT APTX ARCN1 AREG ARF4 ARFGAP3 ARFGEF1 ARFGEF2 ARFIP1 ARHGAP10 ARHGAP12 ARHGAP18 ARHGAP24 ARHGAP29 ARHGAP31 ARHGAP35 ARHGAP42 ARHGAP5 ARHGDIB ARHGEF11 ARHGEF12 ARHGEF18 ARHGEF26 ARHGEF28 ARHGEF3 ARHGEF7 ARID4B ARID5B ARIH1 ARL1 ARL15 ARL6IP5 ARL8B ARLN ARMC8 ARMC9 ARPC1B ARPC3 ARSJ ASAP1 ASCC3 ASH1L ASPH ATAD1 ATAD2B ATF6 ATG101 ATG7 ATM ATOX1 ATP10D ATP11A ATP11B ATP11C ATP13A3 ATP2C1 ATP5F1A ATP5F1B ATP5F1C ATP5F1E ATP5IF1 ATP5MC2 ATP5MC3 ATP5ME ATP5MF ATP5MG ATP5MJ ATP5MK ATP5PD ATP5PF ATP5PO ATP6AP2 ATP6V0C ATP6V0D1 ATP6V0E1 ATP6V1D ATP6V1E1 ATP6V1F ATP6V1G1 ATP6V1H ATP9B ATRAID ATRN ATRX ATXN1 ATXN10 ATXN2 ATXN7L1 AVL9 B2M B3GAT3 B4GALT1 B4GALT5 BABAM1 BABAM2 BAX BAZ2B BBLN BBS9 BBX BCAP31 BCAS3 BCAT1 BCKDHB BCL2L1 BCL2L13 BDNF BEX1 BEX3 BICC1 BICD1 BIRC6 BLOC1S1 BLTP1 BLTP3B BMERB1 BMPR1A BMPR2 BNC2 BNIP3 BOD1L1 BPTF BRAF BRD10 BRI3 BRK1 BRWD1 BSG BTAF1 BTBD9 BTD BTRC C12orf57 C14orf119 C18orf32 C19orf53 C1GALT1 C1QTNF1 C1orf122 C2CD3 CAB39 CACNA1C CACNA2D1 CACNG8 CADPS2 CALD1 CALM3 CALR CAMKMT CAMSAP2 CAMTA1 CANX CAPNS1 CARD16 CARHSP1 CARMIL1 CARS1 CASK CASP4 CAST CBFA2T2 CBLB CBR4 CCBE1 CCDC102B CCDC167 CCDC25 CCDC57 CCDC71L CCDC85B CCDC91 CCL2 CCN2 CCND1 CCND3 CCNH CCNI CCNL2 CCSER2 CD164 CD63 CD81 CDC14B CDC26 CDC42BPA CDC42BPB CDC42EP3 CDC73 CDH13 CDH20 CDIN1 CDK12 CDK14 CDKN1A CEBPB CEBPD CEMIP2 CEP350 CEP85L CERS5 CERT1 CFH CFL2 CFLAR CHCHD10 CHCHD5 CHD2 CHD6 CHD8 CHD9 CHFR CHIC2 CHID1 CHM CHMP2A CHMP3 CHMP5 CHRM2 CHST11 CHURC1 CIAO2B CITED2 CKAP4 CLASP1 CLDN11 CLEC11A CLINT1 CLMP CLTC CLTCL1 CMIP CMKLR2 CMTM6 CNN3 CNOT4 CNPY2 CNST CNTN3 COG5 COG6 COL12A1 COL13A1 COL1A2 COL3A1 COL4A5 COL5A1 COL5A2 COL8A1 COMMD1 COMMD3 COMMD6 COMT COP1 COPA COPB1 COPB2 COPE COPG1 COPS2 COPS5 COPS6 COPS9 COPZ2 COTL1 COX14 COX16 COX4I1 COX5B COX6B1 COX6C COX7A2 COX7A2L COX7B COX7C COXFA4 CPEB4 CPLANE1 CPNE8 CRADD CREB3L1 CREBBP CRIM1 CRISPLD2 CRTAP CRTC3 CSDE1 CSGALNACT1 CSNK1D CSPP1 CST3 CSTB CSTF3 CSTPP1 CTIF CTNNA1 CTNNB1 CTNND1 CTSB CTSL CTSZ CTTN CTTNBP2NL CUEDC1 CUEDC2 CUL2 CUL4B CUL5 CUTA CUX1 CXCL1 CXCL12 CXCL3 CXCL5 CXCL6 CXCL8 CYB5A CYB5R3 CYBA CYFIP1 CYP1B1 CYP20A1 CYRIB CYTH3 DAAM1 DAB2 DAD1 DAP3 DBI DBN1 DCAF10 DCAF5 DCAF6 DCBLD1 DCBLD2 DCN DCP1A DCTN2 DCTN4 DDA1 DDB1 DDHD1 DDIT4 DDOST DDR2 DDT DDX10 DECR1 DEF8 DENND2B DENND4A DENND4C DENND5B DEPTOR DERL2 DESI1 DGUOK DHRSX DIAPH2 DIO2 DIP2C DIRAS3 DIS3L2 DLG1 DMAC1 DMD DNAAF9 DNAJB14 DNAJB4 DNAJB6 DNAJC1 DNAJC15 DNAJC21 DNAJC3 DNAJC5 DNER DNPH1 DOCK1 DOCK4 DOCK5 DOCK7 DPH3 DPM3 DPP8 DPY19L3 DPYD DPYSL2 DSE DST DSTN DTWD1 DUSP1 DYM DYNC1H1 DYNC1I2 DYNC1LI2 DYNC2H1 DYNLRB1 DYNLT1 EBPL ECE1 ECHDC1 ECHS1 ECI2 EDF1 EDIL3 EEF1A1 EEF1G EEF2 EFEMP1 EFEMP2 EFR3A EHBP1 EHD2 EID1 EIF2AK2 EIF2AK4 EIF2S3 EIF3E EIF3F EIF3G EIF3H EIF3I EIF3K EIF4A2 EIF4B EIF4G3 ELF1 ELL2 ELOB ELOVL5 EMC3 EMC7 EML4 EMP1 ENAH ENG ENTPD7 EP300 EPAS1 EPB41L5 EPC1 EPG5 EPS8 ERBIN ERCC6L2 ERCC8 ERGIC1 ERGIC3 ERLEC1 ERP29 ESYT2 ETFB ETNK1 ETV6 EVA1B EVA1C EVC EVI5 EXOC2 EXOC4 EXOC6B EXT2 FAAP20 FADS1 FADS3 FAH FAM107B FAM114A1 FAM120B FAM13A FAM168A FAM177A1 FAM193A FAM222B FAM3C FAP FAT1 FAT4 FBH1 FBN1 FBN2 FBXL17 FBXL2 FBXL7 FBXO28 FBXW11 FBXW8 FCHSD2 FDPS FER FERMT3 FGD4 FGF2 FHL2 FILIP1L FIS1 FKBP10 FKBP11 FKBP1A FKBP3 FKBP5 FKBP8 FLI1 FNBP1 FNDC3B FNTA FOCAD FOXN2 FOXO1 FRMD3 FRMD6 FRMPD4 FRYL FTH1 FTL FTO FUCA2 FUT8 FXR1 FYN FZD6 G0S2 G3BP2 G6PD GABARAP GABARAPL2 GAK GALK2 GALNT1 GALNT11 GALNT2 GAREM1 GATA4 GBE1 GBF1 GCC2 GCLM GCNT1 GFPT1 GGT5 GHITM GINM1 GIPC1 GLG1 GLI2 GLIS1 GLIS3 GLRX GLS GLUD1 GMDS GMFG GNAI1 GNAI2 GNAQ GNAS GNG10 GNG11 GNG12 GOLGA3 GOLGA4 GOLGB1 GOLM2 GON4L GOPC GPATCH2 GPATCH2L GPBP1L1 GPC6 GPCPD1 GPI GPR107 GPR135 GPRC5A GPX4 GPX8 GRAMD1A GRB2 GRHPR GRK5 GSE1 GSK3B GTF2E2 GTF2F1 GTF2H5 GTF2I GTF2IRD1 GTF3C6 GUK1 GYPC H2AJ HADHA HADHB HDAC4 HDAC8 HDLBP HEATR5A HEBP2 HECTD4 HEG1 HELZ HERC1 HERC2 HERC4 HERPUD1 HGSNAT HIBADH HIBCH HIF1A HIGD1A HIGD2A HINT1 HIP1 HIPK2 HIPK3 HIVEP2 HLA-A HLA-C HLA-E HM13 HMBOX1 HMGN3 HMOX2 HOOK3 HPCAL1 HS2ST1 HSD11B1 HSD17B10 HSD17B12 HSDL2 HSP90B1 HSPA4 HSPA5 HSPB1 HSPG2 HTR7 HTT HUWE1 HYCC1 HYCC2 IAH1 IBTK ICAM1 ID1 IDE IDH3G IFI16 IFI27L2 IFITM2 IFITM3 IGF1R IGF2BP2 IGF2R IGFBP4 IGFBP5 IGFBP6 IGFBP7 IK IL1R1 IL32 IL33 IL4R IL6ST ILRUN IMMP2L INHBA INTS6 INVS IRAK3 IREB2 IRS1 ISCU ISG15 ISOC2 IST1 ITCH ITFG1 ITGA3 ITGAV ITGB1 ITM2B ITPR2 ITSN1 JAK1 JAK2 JARID2 JAZF1 JMJD1C JOSD2 JUND KANK2 KAT6B KCND2 KDELR1 KDELR3 KDM2A KDM4B KDM4C KDM5A KDM5B KDM6A KGD4 KIAA0319L KIDINS220 KIF13A KIF1B KIF26B KIFC3 KLC1 KLF12 KLF9 KLHDC10 KLHL20 KLHL29 KLHL5 KMT2C KMT2E KMT5B KRT18 LACTB LAMA2 LAMA4 LAMB1 LAMC1 LAMP1 LAMP2 LAMTOR1 LAMTOR2 LAMTOR4 LAMTOR5 LAPTM4A LARP4 LARP6 LASP1 LATS2 LDLR LENG8 LEPROT LGALS1 LGALS3 LGALS3BP LIFR LIMA1 LMAN1 LMAN2 LMBR1 LMCD1 LMO7 LONP2 LOX LPAR1 LRBA LRCH3 LRP1 LRP10 LRP6 LRPAP1 LRRC8D LRRFIP2 LSM1 LSM10 LSM14A LTAP1 LTBP1 LTBR LY6E MACF1 MAGED1 MAGED2 MAGI1 MAGI2 MALT1 MAML2 MAN1A2 MAOA MAP1B MAP1LC3B MAP2K2 MAP2K4 MAP2K5 MAP3K13 MAP3K2 MAP3K5 MAP4 MAP4K3 MAP7D3 MAPK14 MAPK6 MAPK8IP3 MAPRE2 MARCHF5 MARCKS MARCKSL1 MARK3 MARK4 MBD4 MBD5 MBNL2 MBOAT2 MCC MCFD2 MCU MDM2 ME1 MED13L MEIS1 MEIS2 METRN METRNL METTL15 METTL5 MFF MGAT4B MGMT MGST1 MGST3 MIB1 MICOS10 MICOS13 MICU1 MICU2 MICU3 MIEN1 MIER1 MIGA1 MKLN1 MLF2 MLXIP MMADHC MME MMP24OS MNAT1 MOB1B MOK MON2 MORF4L2 MOSMO MPC2 MPDZ MPG MPLKIP MPV17 MPZL1 MRPL32 MRPL33 MRPL36 MRPL40 MRPL57 MRPS21 MRPS24 MRPS33 MRTFB MSI2 MT-ATP6 MT-ATP8 MT-CO1 MT-CO2 MT-CO3 MT-CYB MT-ND1 MT-ND3 MT-ND4 MT-ND4L MT-ND5 MT-ND6 MT1E MTA3 MTCL1 MTMR2 MTPN MTX1 MVP MXD4 MXRA7 MYCBP2 MYDGF MYL12A MYL12B MYL6B MYLK MYO1B MYO1C MYO1D MYO1E MYO5A MYO6 MYO9A MYOF N4BP2L2 NAA38 NAALADL2 NABP1 NALF1 NAMPT NANS NAP1L1 NAPG NAV2 NAXE NBAS NBDY NBEAL1 NCK1 NCKAP5 NCOA1 NCOA2 NCOA3 NCOA7 NDFIP1 NDUFA1 NDUFA10 NDUFA11 NDUFA12 NDUFA13 NDUFA2 NDUFA3 NDUFA7 NDUFA8 NDUFAF3 NDUFAF8 NDUFB1 NDUFB11 NDUFB2 NDUFB3 NDUFB4 NDUFB5 NDUFB7 NDUFB8 NDUFC1 NDUFC2 NDUFS1 NDUFS2 NDUFS5 NDUFS6 NDUFV2 NDUFV3 NECTIN2 NECTIN3 NEDD8 NEK1 NEK6 NEMF NENF NEXN NF1 NFAT5 NFE2L2 NFIB NFKB1 NHSL1 NICOL1 NID2 NIT2 NLK NME4 NME7 NNMT NOP10 NOP53 NPC1 NPC2 NPDC1 NPEPPS NPTN NQO1 NR1H4 NR2F1 NR2F2 NRBP1 NRCAM NRDC NRIP1 NRP1 NRXN3 NSD1 NT5C2 NUCB2 NUFIP2 NUMB NXN OCIAD1 ODF2L ODR4 OGA OGT OPA1 OPHN1 OPTN ORMDL1 ORMDL2 OSBPL1A OSBPL5 OSBPL8 OSBPL9 OSMR OST4 OTUD7B OXA1L OXR1 P3H2 P4HA1 P4HA2 P4HB PAIP2 PAK2 PALLD PALM2AKAP2 PALS1 PAM PAPPA PAPSS2 PARD3 PARD3B PARL PARP4 PARVA PBX1 PCBP3 PCCA PCDH7 PCDH9 PCGF5 PCNX1 PCNX2 PCNX4 PCSK7 PCYT1A PDCD10 PDCD6 PDE10A PDE1A PDE3A PDE4B PDE4D PDE4DIP PDE5A PDE7B PDE8A PDGFRA PDIA3 PDIA6 PDLIM1 PDLIM2 PDXK PDZD11 PEAK1 PEBP1 PET100 PFDN5 PFDN6 PFN2 PGLS PGRMC2 PHACTR2 PHC2 PHC3 PHF20 PHF21A PHKB PHLDA1 PHLDA2 PHLDA3 PHLDB2 PHPT1 PHYKPL PI4KA PIBF1 PICALM PID1 PIEZO2 PIK3C2A PIK3C3 PIK3CB PIN4 PIP5K1A PISD PLA2G4A PLAGL1 PLD3 PLEC PLEKHA2 PLEKHA5 PLIN3 PLK2 PLOD2 PLPP1 PLS3 PLSCR4 PLXDC2 PLXNA2 PMPCA PNISR PNKD POLD4 POLE4 POLR1D POLR2G POLR2J3 POLR2L POLR3B POMP PON2 PPA2 PPARD PPARG PPDPF PPFIBP1 PPHLN1 PPIB PPIC PPIP5K2 PPME1 PPP1CB PPP1R10 PPP1R7 PPP2R1A PPP3CC PPP4R3B PPP6R2 PRDX1 PRDX2 PRDX5 PRDX6 PRH1 PRICKLE2 PRKACB PRKAG2 PRKCE PRKCI PRKD1 PRKG1 PRR13 PRR14L PRR16 PRRG1 PRUNE2 PSAP PSD3 PSEN1 PSMA2 PSMA3 PSMA4 PSMA5 PSMA6 PSMB1 PSMB2 PSMB4 PSMB5 PSMB6 PSMD1 PSMD8 PSME1 PSME2 PSME4 PTEN PTGR1 PTGS2 PTPN11 PTPN14 PTPN4 PTPRE PTPRG PTPRJ PTPRM PTS PTTG1IP PUDP PUM1 PXDN QSOX1 QTMAN R3HDM2 RAB10 RAB11A RAB11FIP3 RAB13 RAB18 RAB1A RAB2A RAB31 RAB3GAP1 RAB3GAP2 RAB5C RAB5IF RAB6A RAB8B RABAC1 RABGAP1 RABGAP1L RABGEF1 RAC2 RACK1 RAI14 RALA RALGAPA1 RALGAPB RANBP17 RAP1A RAP1B RAPGEF2 RAPH1 RARB RARS2 RASAL2 RB1CC1 RBCK1 RBIS RBM4 RBMS1 RBMS2 RBMS3 RC3H1 RC3H2 RCN1 RCN2 RDH11 RECK REEP5 RELCH RER1 RERE REV3L REX1BD REXO2 RFTN1 RFX7 RGL1 RGS10 RHOBTB3 RHOC RICTOR RIN2 RIN3 RIOK3 RNASEK RND3 RNF111 RNF115 RNF145 RNF149 RNF181 RNF19A RNF213 RNF24 RNF7 ROBO1 ROMO1 ROR1 ROR2 RPAP2 RPL10 RPL10A RPL11 RPL12 RPL13 RPL13A RPL14 RPL15 RPL17 RPL18 RPL18A RPL19 RPL21 RPL22 RPL23 RPL23A RPL26 RPL27A RPL28 RPL29 RPL3 RPL30 RPL31 RPL32 RPL34 RPL35A RPL36 RPL36A RPL36AL RPL37 RPL37A RPL38 RPL39 RPL4 RPL6 RPL7 RPL7A RPL9 RPLP2 RPN2 RPRD1A RPS10 RPS11 RPS12 RPS14 RPS15A RPS16 RPS17 RPS18 RPS19 RPS2 RPS20 RPS21 RPS23 RPS24 RPS25 RPS27 RPS27A RPS27L RPS28 RPS29 RPS3 RPS3A RPS4X RPS5 RPS6 RPS6KA2 RPS6KA3 RPS6KC1 RPS8 RPS9 RRAGA RRAS RRAS2 RRBP1 RSF1 RSRP1 RTCA RTF2 RTL8C RTN4 RUFY3 RUNX2 S100A10 S100A11 S100A13 S100A16 S100A6 SAA1 SAMM50 SAR1A SAR1B SARAF SAT1 SAT2 SATB2 SBF2 SCAND1 SCARB2 SCFD1 SCO2 SCP2 SDC4 SDCBP SDCCAG8 SDF4 SDHC SDK1 SEC14L1 SEC22B SEC23A SEC23IP SEC24D SEC31A SEC61A1 SEC61B SEC61G SEC62 SEC63 SECISBP2L SEL1L3 SELENOF SELENOH SELENOM SELENOW SEM1 SEMA5A SEPTIN10 SEPTIN11 SEPTIN2 SEPTIN9 SERF2 SERINC3 SERP1 SERPINB6 SERPINH1 SETD5 SETX SF3B1 SF3B6 SFT2D1 SFXN5 SGIP1 SGMS1 SH2D4A SH3BGRL3 SH3D19 SH3GLB1 SH3KBP1 SH3RF3 SHC1 SHC3 SHOC2 SIK2 SIK3 SIL1 SIPA1L1 SKIC3 SKP1 SLC10A7 SLC16A3 SLC20A1 SLC22A15 SLC25A1 SLC25A12 SLC25A3 SLC25A37 SLC25A6 SLC30A7 SLC30A9 SLC35D4 SLC38A2 SLC38A6 SLC39A11 SLC39A14 SLC39A7 SLC44A1 SLC7A11 SLC7A2 SLIT2 SMAD2 SMAD3 SMAD6 SMDT1 SMG6 SMIM26 SMIM3 SMYD3 SND1 SNF8 SNX13 SNX14 SNX17 SNX24 SNX29 SNX3 SNX4 SNX6 SNX8 SOD1 SOD2 SOS1 SOS2 SOX5 SP100 SPACA6 SPAG9 SPARC SPART SPATS2 SPG11 SPIDR SPON2 SPPL2A SPPL3 SPRED1 SPTAN1 SPTBN1 SQSTM1 SRA1 SREBF2 SRGN SRI SRP14 SRP54 SRPK2 SRPX2 SRSF5 SSB SSBP2 SSBP3 SSH1 SSH2 SSR1 SSR4 ST13 ST3GAL1 STAT3 STAU2 STK10 STK17A STK3 STK39 STMP1 STOM STRAP STRN3 STX12 STX16 STX8 STXBP5 SUCLA2 SUCLG2 SUCO SUGCT SULT1E1 SUMF1 SUMO1 SUPT4H1 SUPT6H SUSD6 SVEP1 SWI5 SYAP1 SYNE1 TAB2 TACC1 TAF10 TAF2 TAF7 TALDO1 TANC1 TANC2 TANGO6 TANK TAOK1 TAOK3 TASP1 TAX1BP1 TBC1D16 TBC1D19 TBC1D22A TBC1D23 TBC1D4 TBC1D5 TBCK TBK1 TBL1X TBL1XR1 TBX3 TCAF1 TCEAL3 TCEAL4 TCEAL8 TCEAL9 TCF12 TCF25 TCF7L2 TEAD1 TECPR2 TENT2 TERF2IP TET2 TFDP2 TFG TFPI TGFB2 TGFBR2 TGM2 TGOLN2 THBS1 THBS2 THY1 TIAM2 TIMM8B TIMMDC1 TIMP2 TIPRL TKT TLE5 TLK1 TLK2 TLN1 TM2D1 TM2D2 TM9SF3 TM9SF4 TMA7 TMBIM4 TMCC1 TMCO1 TMED10 TMED3 TMED9 TMEM120B TMEM131 TMEM135 TMEM141 TMEM14B TMEM14C TMEM156 TMEM164 TMEM165 TMEM167A TMEM179B TMEM219 TMEM230 TMEM256 TMEM263 TMEM41B TMEM44 TMEM50A TMEM59 TMF1 TMSB4X TMTC1 TMX3 TNFRSF10B TNFRSF10D TNFRSF1A TNIK TNKS TNPO1 TNRC18 TNRC6B TNS3 TOM1L2 TOMM7 TOP1 TOX2 TP53I3 TPGS2 TPST1 TPT1 TRA2A TRAM1 TRAM2 TRAPPC1 TRAPPC12 TRAPPC2L TRAPPC3 TRAPPC5 TRAPPC8 TRAPPC9 TRERF1 TRIM37 TRIM38 TRIM44 TRIP11 TRIP12 TRPC4AP TRPS1 TSC22D1 TSLIG1 TSLIG3A TSPAN9 TSPO TTC1 TTC17 TTC19 TTC3 TTC7A TTLL5 TUBA1A TUBB2A TUBB3 TULP4 TUT7 TVP23C TWSG1 TXN TXN2 TXNDC17 TXNDC9 TXNL1 TXNRD1 UBA1 UBA52 UBAC2 UBAP1 UBAP2L UBC UBE2B UBE2E1 UBE2H UBE2K UBE2V1 UBE2W UBE4B UBL5 UBQLN1 UBR1 UBR2 UBR3 UBR4 UBR5 UBXN1 UBXN4 UCHL1 UCHL3 UFC1 UFL1 UFM1 UGCG UQCC1 UQCC5 UQCR10 UQCR11 UQCRB UQCRC1 UQCRC2 UQCRH UQCRQ UROD UROS USO1 USP15 USP22 USP25 USP32 USP33 USP34 USP47 USP53 USP8 USP9X UTRN UVRAG VAMP3 VAMP5 VCAM1 VCP VEPH1 VEZT VGLL3 VGLL4 VMP1 VPS13A VPS13B VPS13C VPS13D VPS28 VPS35L VPS53 VPS54 VPS8 VTI1A VTI1B VWA8 WASHC4 WDFY3 WDR1 WDR26 WDR37 WDR41 WDR44 WDR7 WDR70 WDR83OS WIPI1 WIPI2 WLS WNT5A WSB1 WWC2 WWTR1 XIAP XKR6 XRN1 YAP1 YBX3 YES1 YIF1A YIPF3 YME1L1 YTHDC2 YTHDF3 YWHAG ZBTB16 ZBTB20 ZBTB38 ZC3H12C ZC3H7B ZCCHC7 ZCRB1 ZEB1 ZEB2 ZFAND3 ZFAND6 ZFC3H1 ZFPM2 ZFR ZFYVE16 ZHX3 ZKSCAN1 ZMAT2 ZMAT3 ZMIZ1 ZMYM2 ZMYM4 ZMYND8 ZNF106 ZNF148 ZNF280D ZNF37A ZNF462 ZNF532 ZNF544 ZNF609 ZNF618 ZNF638 ZNF652 ZNF804A ZNF91 ZNHIT1 ZNRF1 ZRANB2 ZSWIM6 ZYG11B ZZEF1
Column: 41598_2025_19453_MOESM5_ESM.xlsx-Cluster_2_gene_profile-FeatureName

Paper: PMC12514230 (part 2 of 4)
